Paper: PMC3213306
Gene lists read by software from the paper's tables and supplementary files (Rummagene). Names were converted to human gene symbols, whatever the organism studied; row order is not kept.

Column: main.nxml--Closest_gene_s
Caption: genotyped and imputed data sets, or <5 × 10−7 in directly genotyped data only (**Table 2**)  The 54 loci associated to anthropometric obesity phenotypesTBX15–WARS2PTBP2NEGR1TNNI3KDNM3–PIGCSEC16B, RASAL2LYPLAL1; ZC3H11BSDCCAG8FANCLRBJ–ADCY3–POMCTMEM18ZNRF3–KREMEN1LRP1BGRB14ADAMTS9NISCH–STAB1CADM2ETV5 (locus with three genes, strongest association in ETV5)Gene desert; GNPDA2 is one of three genes nearbySLC39A8FLJ35779ZNF608CPEB4TFAP2BLocus containing NCR3, AIF1 and BAT2VEGFANUDT3–HMGA1PRLLY86RSPOSNFE2L3MSRALRRN6CPTERMTCH2 (locus with 14 genes)BDNF (locus with four genes, strongest association near BDNF)RPL27AITPR2–SSPNHOXC13FAIM2 (locus also contains BCDIN3D)C12orf51MTIF3–GTF3APRKD1NRXN3MAP2K5SH2B1 (locus with 19–25 genes)GPRC5BMAFFTONPC1MC4RKCTD15QPTCL-GIPRTMEM160
Genes (36): LRP1B, VEGFA, NPC1, FTO, TMEM160, PRL, TNNI3K, RPL27A, MAP2K5, TFAP2B, HOXC13, PTER, LY86, CPEB4, SLC39A8, NFE2L3, ZNF608, LINGO2, HECTD4, MAF, GPRC5B, FANCL, NEGR1, GRB14, MC4R, MSRA, TMEM18, PTBP2, SDCCAG8, KCTD15, MTCH2, ADAMTS9, SH2B1, NRXN3, CADM2, PRKD1
